Paper: PMC8065041
Gene lists read by software from the paper's tables and supplementary files (Rummagene). Names were converted to human gene symbols, whatever the organism studied; row order is not kept.

Column: 42003_2021_2018_MOESM4_ESM.xls-Fig_8-Fig_8a_RT-PCR_analysis_for_MT_mRNA_levels
Caption: accession number for the Gene Expression Array data reported in this paper is GEO: GSE**1**  Supplementary Data 1
Genes (7): ARG1, MT1E, MT1F, MT1G, MT1M, MT2A, NOS2
